Paper: PMC9971983
Source: Rummagene, which extracts columns of genes from supplementary tables. Genes are given as human symbols even where the study used another organism, and not in the table's order.

Column: DataSheet1.docx-0-AACS
Caption: Click here for additional data file
Genes (104): ABHD3, ACAD11, ACBD6, ACOT12, ACOX3, ACSL5, ADCY5, ADH6, ADSL, AGT, AKR1C4, ALDH2, ALOX15, ANKRD1, APOC3, ARSB, ASAH1, BCKDHB, CAMKK2, CDIPT, CERS3, CHKB, CPNE3, CREBBP, CYP11A1, CYP27A1, CYP2U1, CYP4F11, DBI, DGKA, DHCR24, ECHS1, ELOVL7, ESRRA, FAAH2, FADS1, FDX2, G6PC2, GCDH, GK3, GNAI2, GPD1, GPX7, HACD4, HEXB, HSD11B1, HSD17B4, HTD2, INMT, INSIG1, KPNB1, LGMN, LPCAT1, LRP2, MAPK8, MDH1, MED14, MED24, MED7, MLYCD, MTM1, MTMR8, NCOA1, NEU4, NPC1L1, NSDHL, OSBP, OXCT1, PCK1, PDPK1, PI4KB, PIK3R1, PIP4P1, PLA2G10, PLA2G2F, PLA2G7, PLD2, PLEKHA8, PLPP5, PNPLA4, PPARD, PRDX6, PRKAG3, PTDSS1, PTGR2, RAB5A, RUFY1, SC5D, SEC24A, SGPP2, SLC27A2, SLC44A4, SMS, SPTLC2, STAR, STS, SYNJ1, THEM4, TIPE1, TRAF2, UCP1, UGT1A8, UGT2B4, VDAC3

Column: DataSheet1.docx-0-AADAT
Caption: Click here for additional data file
Genes (104): ABHD4, ACADL, ACBD7, ACOT13, ACOXL, ACSL6, ADCY6, ADH7, AGK, AHR, AKR1D1, ALDH3A1, ALOX15B, AOC3, APOE, ARSD, ASAH2, BDH1, CARM1, CDK19, CERS4, CHPT1, CPNE6, CRLS1, CYP11B1, CYP27B1, CYP39A1, CYP4F2, DDHD1, DGKB, DHCR7, ECI1, ENO2, ESYT1, FABP1, FADS2, FDXR, G6PC3, GDE1, GLA, GNAI3, GPD1L, GPX8, HACL1, HIBCH, HSD11B2, HSD17B6, IDH1, INPP4A, INSIG2, LBR, LHB, LPCAT2, LRPAP1, MAPK9, MDH2, MED15, MED25, MED8, MMAA, MTMR1, MTMR9, NCOA2, NFKB1, NPC2, NTHL1, OSBPL10, OXCT2, PCK2, PECR, PIAS4, PIK3R2, PIP5K1A, PLA2G12A, PLA2G3, PLA2R1, PLD3, PLIN1, PLPP6, PNPLA5, PPARG, PRKAA1, PRKCQ, PTDSS2, PTGS1, RAN, RXRA, SCAP, SEC24B, SIN3A, SLC27A3, SLC44A5, SOAT1, SPTLC3, STARD10, SUCLA2, SYNJ2, THEM5, TIPE2, TRIB3, UGCG, UGT1A9, UGT2B7, VDR

Column: DataSheet1.docx-0-ABCA1
Caption: Click here for additional data file
Genes (103): ABHD5, ACADM, ACER1, ACOT2, ACP6, ACSM3, ADCY7, ADIPOQ, AGMO, AHRR, AKT1, ALDH3A2, ALOX5, APEX1, APOH, ARSL, AUH, BDH2, CAV1, CDK8, CERS5, CHUK, CPNE7, CROT, CYP11B2, CYP2B6, CYP3A4, CYP4F22, DDHD2, DGKD, DHRS7B, ECI2, ENO3, ESYT2, FABP12, FAM120B, FH, GABARAPL1, GDPD1, GLB1, GNAS, GPD2, GRHL1, HADH, HILPDA, HSD17B1, HSD17B7, IDH3B, INPP4B, INSR, LCAT, LIPA, LPCAT3, LRTOMT, MAPKAPK2, ME1, MED16, MED26, MED9, MMP1, MTMR10, MTOR, NCOA3, NFKBIA, NPR1, NUDT19, OSBPL1A, OXSM, PCSK9, PEMT, PIK3C2A, PIK3R3, PIP5K1B, PLA2G12B, PLA2G4A, PLAAT1, PLD4, PLIN2, PLTP, PNPLA6, PPARGC1A, PRKAA2, PRKD1, PTEN, PTGS2, RAP1GDS1, RXRB, SCARB1, SEC24C, SIN3B, SLC27A4, SLCO1A2, SOAT2, SPTSSA, STARD3, SUCLG1, THRAP3, TIPE3, TSHB, UGDH, UGT2A1, UGT8, VNN1

Column: DataSheet1.docx-0-ABCB11
Caption: Click here for additional data file
Genes (102): ACADS, ACER2, ACOT4, ACSBG1, ACSM6, ADCY8, ADIPOR1, AGPAT1, AKR1A1, AKT2, ALDH3B1, ALOX5AP, APOA1, AQP7, ARSF, AWAT1, BLVRA, CBR1, CDS1, CERS6, CIDEA, CPOX, CRYZ, CYP17A1, CYP2C19, CYP3A5, CYP4F3, DECR1, DGKE, DLD, EHHADH, ENPP2, ESYT3, FABP2, FHL2, GAD2, GDPD3, GLB1L, GNPAT, GPS2, GRHPR, HADHA, HMGCL, HSD17B10, HSD17B8, IDH3G, INPP5D, IRS1, LCLAT1, LIPC, LPCAT4, LSS, MBOAT1, MECR, MED17, MED27, METAP1, MMUT, MTMR12, MTTP, NCOA6, NFKBIB, NPY, OCRL, OSBPL2, PAFAH1B1, PCTP, PEX11A, PIK3C2B, PIK3R4, PIP5K1C, PLA2G15, PLA2G4B, PLAAT2, PLD6, PLIN3, PMVK, PNPLA7, PPARGC1B, PRKAB1, PRKD2, PRXL2B, PTGDS, PTPMT1, RDH11, RXRG, SCD, SEC24D, SLC10A1, SLC27A5, SLCO1B1, SOCS3, SPTSSB, STARD3NL, SUCLG2, TBL1X, THRSP, TNFRSF1A, TSHR, UGT1A1, UGT2A2, UROD

Column: DataSheet1.docx-0-ABCB4
Caption: Click here for additional data file
Genes (102): ACADSB, ACER3, ACOT6, ACSBG2, ACSS1, ADCY9, ADIPOR2, AGPAT2, AKR1B1, AKT3, ALDH3B2, ALOXE3, APOA2, ARF1, ARSG, AWAT2, BMPR1B, CBR3, CDS2, CETP, CIDEC, CPT1A, CSNK1G2, CYP19A1, CYP2C8, CYP3A7, CYP4F8, DECR2, DGKG, DLST, ELOVL1, ENPP6, ETFDH, FABP3, FAR1, FIG4, GAL3ST1, GDPD5, GLIPR1, GOT2, GPX1, GSTM4, HADHB, HMGCLL1, HSD17B11, HSD3B1, IDI1, INPP5E, IRS2, LDHA, LIPE, LPGAT1, LTA4H, MBOAT2, MED1, MED18, MED28, MFSD2A, MOGAT1, MTMR14, MVD, NCOR1, NFKBIE, NPY1R, ODC1, OSBPL3, PAFAH1B2, PCYT1A, PGS1, PIK3C2G, PIK3R5, PISD, PLA2G4C, PLAAT3, PLEKHA1, PLIN4, PNLIP, PNPLA8, PPM1L, PRKAB2, PRKD3, PTGER3, PTPN11, RDH16, S100A10, SCD5, SELENOI, SLC10A2, SLC27A6, SLCO1B3, SORBS1, SQLE, STARD4, SULT1E1, TBL1XR1, TIAM2, TNFRSF1B, TSPO, UGT1A10, UGT2A3, UROS, YWHAH

Column: DataSheet1.docx-0-ABCC1
Caption: Click here for additional data file
Genes (103): ACAA1, ACADVL, ACHE, ACOT7, ACSF2, ACSS3, ADH1A, ADORA1, AGPAT3, AKR1B10, ALAD, ALDH7A1, ALPI, APOA4, ARF3, ARSH, B3GALNT1, BMX, CBR4, CEL, CGA, CLOCK, CPT1B, CSNK2A1, CYP1A1, CYP2C9, CYP3A7-CYP3A51P, CYP51A1, DEGS1, DGKH, DPEP1, ELOVL2, ENPP7, ETNK1, FABP4, FAR2, FITM1, GALC, GGPS1, GLTP, GPAM, GPX2, GSTZ1, HAO2, HMGCR, HSD17B12, HSD3B2, IDI2, INPP5F, IRS4, LDLR, LIPF, LPIN1, LTC4S, MBOAT7, MED10, MED19, MED29, MGLL, MOGAT2, MTMR2, MVK, NCOR2, NFYA, NR1D1, OLAH, OSBPL5, PAFAH1B3, PCYT1B, PHOSPHO1, PIK3C3, PIK3R6, PITPNB, PLA2G1B, PLA2G4D, PLAAT4, PLEKHA2, PLIN5, PNLIPRP1, POMC, PPP1CA, PRKACA, PRKG1, PTGES, PTPN13, REEP6, SACM1L, SCP2, SERINC1, SLC22A5, SLC2A1, SMARCD3, SORT1, SRD5A1, STARD5, SULT2A1, TBXAS1, TKFC, TNFRSF21, TSPOAP1, UGT1A3, UGT2B10, VAC14

Column: DataSheet1.docx-0-ABCC3
Caption: Click here for additional data file
Genes (103): ACAA2, ACAT1, ACLY, ACOT8, ACSF3, ADCY1, ADH1B, ADPRM, AGPAT4, AKR1B15, ALAS1, ALDH9A1, AMACR, APOA5, ARNT, ARSI, B4GALNT1, BPHL, CEPT1, CH25H, CLPS, CPT1C, CSNK2A2, CYP1A2, CYP2D6, CYP46A1, CYP7A1, DEGS2, DGKI, DPEP2, ELOVL3, EP300, ETNK2, FABP5, FASN, FITM2, GAPDHS, GGT1, GLUL, GPAT2, GPX3, H2AZ1, HCCS, HMGCS1, HSD17B13, HSD3B7, IKBKB, INPP5J, JAK2, LDLRAP1, LIPG, LPIN2, LYPLA1, MBTPS1, MED11, MED20, MED30, MID1IP1, MIX23, MOGAT3, MTMR3, MYLIP, NDUFAB1, NFYB, NR1H2, OLR1, OSBPL6, PAFAH2, PCYT2, PHYH, PIK3CA, PIKFYVE, PITPNM1, PLA2G2A, PLA2G4E, PLAAT5, PLEKHA3, PLPP1, PNLIPRP2, PON1, PPP1CB, PRKACB, PRKG2, PTGES2, PTPRG, RELA, SAMD8, SDHA, SGMS1, SLC25A1, SLC2A4, SMPD1, SP1, SRD5A2, STARD6, SULT2B1, TDO2, TM7SF2, TP53INP2, TXNRD1, UGT1A4, UGT2B11, VAPA

Column: DataSheet1.docx-0-ABCD1
Caption: Click here for additional data file
Genes (103): ACACA, ACAT2, ACO2, ACOT9, ACSL1, ADCY2, ADH1C, ADRB1, AGPAT5, AKR1C1, ALB, ALDOA, ANGPTL3, APOB, ARNT2, ARSJ, B4GALT6, CA2, CCNC, CERK, CERT1, CHAT, CPT2, CSNK2B, CYP1B1, CYP2E1, CYP4A11, CYP7B1, DGAT1, DGKK, DPEP3, ELOVL4, EPHX1, ETNPPL, FABP6, FDFT1, FMO1, GBA1, GGT5, GLYCTK, GPAT3, GPX4, HACD1, HDAC3, HMGCS2, HSD17B14, HSDL2, IKBKG, INPP5K, JMJD7-PLA2G4B, LEP, LIPH, LPIN3, LYPLA2, MBTPS2, MED12, MED21, MED31, MIF, MORC2, MTMR4, NBN, NEU1, NFYC, NR1H3, ORMDL1, OSBPL8, PCBD1, PDE3B, PI4K2A, PIK3CB, PIP4K2A, PITPNM2, PLA2G2C, PLA2G4F, PLB1, PLEKHA4, PLPP2, PNLIPRP3, PON2, PPP1CC, PRKACG, PRXL2B, PTGES3, PTS, RETSAT, SAR1B, SDHC, SGMS2, SLC25A17, SLC44A1, SMPD2, SPHK1, SRD5A3, STARD7, SUMF1, TECR, TMEM86B, TPTE, UBC, UGT1A5, UGT2B15, VAPB

Column: DataSheet1.docx-0-ABCG5
Caption: Click here for additional data file
Genes (103): ACACB, ACBD4, ACOT1, ACOX1, ACSL3, ADCY3, ADH4, ADRB2, AGPS, AKR1C2, ALDH1A1, ALOX12, ANGPTL4, APOC1, ARSK, BAAT, BMAL1, CA4, CD1D, CERS1, CHD9, COMT, CPTP, CTSA, CYP21A2, CYP2J2, CYP4A22, CYP8B1, DGAT2, DGKQ, EBP, ELOVL5, EPHX2, FA2H, FABP7, FDPS, G0S2, GBA2, GK, GM2A, GPAT4, GPX5, HACD2, HELZ2, HPGD, HSD17B2, HSP90AA1, IL4I1, INPPL1, KDSR, LEPR, LIPI, LPL, MAOA, MCAT, MED13, MED22, MED4, MIGA1, MSMO1, MTMR6, NCAPH2, NEU2, NPAS2, NR1H4, ORMDL2, OSBPL9, PCCA, PDHA1, PI4K2B, PIK3CD, PIP4K2B, PITPNM3, PLA2G2D, PLA2G5, PLBD1, PLEKHA5, PLPP3, PNPLA2, PON3, PPT1, PRKAG1, PSAP, PTGIS, RAB14, RGL1, SBF1, SDHD, SGPL1, SLC25A20, SLC44A2, SMPD3, SPHK2, SREBF1, STAT3, SUMF2, TECRL, TNF, TPTE2, UBE2I, UGT1A6, UGT2B17, VDAC1

Column: DataSheet1.docx-0-ABCG8
Caption: Click here for additional data file
Genes (103): ACAD10, ACBD5, ACOT11, ACOX2, ACSL4, ADCY4, ADH5, ADRB3, AGRP, AKR1C3, ALDH1B1, ALOX12B, ANGPTL8, APOC2, ARSA, ARV1, BCHE, CA6, CD36, CERS2, CHKA, CPNE1, CRAT, CUBN, CYP24A1, CYP2R1, CYP4B1, D2HGDH, DGAT2L6, DGKZ, ECH1, ELOVL6, ERP29, FAAH, FABP9, FDX1, G6PC1, GC, GK2, GNAI1, GPCPD1, GPX6, HACD3, HEXA, HPGDS, HSD17B3, HSPH1, ILK, INS, KMT5A, LGALS1, LPA, LRP1, MAPK10, MCEE, MED13L, MED23, MED6, MIGA2, MTF1, MTMR7, NCEH1, NEU3, NPC1, NRF1, ORMDL3, OSTC, PCCB, PDHB, PI4KA, PIK3CG, PIP4K2C, PLA1A, PLA2G2E, PLA2G6, PLD1, PLEKHA6, PLPP4, PNPLA3, PPARA, PPT2, PRKAG2, PSME1, PTGR1, RAB4A, RORA, SBF2, SEC23A, SGPP1, SLC27A1, SLC44A3, SMPD4, SPTLC1, SREBF2, STK11, SUMO2, TGS1, TNFAIP8, TRADD, UBE2L6, UGT1A7, UGT2B28, VDAC2

Column: DataSheet1.docx-1-Characteristics
Caption: Click here for additional data file
Genes (71): ABCB4, ABCC3, ACADSB, ACOT12, ACOT6, ACSF2, ACSL6, ADH1B, ADH1C, ADH6, ALB, ALDH3B2, ALOX15B, ALOX5, ANGPTL4, APOB, APOC1, APOH, B4GALNT1, BAAT, BMPR1B, CAV1, CD1D, CD36, CEL, CPNE6, CYP27B1, CYP2B6, CYP2J2, CYP3A4, CYP4F2, CYP4F3, DPEP1, DPEP2, ELOVL2, ENO2, ENPP6, FABP1, FABP6, FABP7, G6PC1, GAL3ST1, HAO2, HMGCS2, HSD11B2, IL4I1, LGALS1, LIPH, LPA, LPCAT1, MMP1, MOGAT2, PCK1, PCK2, PIK3C2G, PIK3R5, PIK3R6, PLA2G2D, PLA2G4F, PLA2G7, PLA2R1, PLD4, PLIN2, PTGER3, REEP6, SCARB1, SCD, TIPE2, TRIB3, TSHR, UGT2A1
